Gene lists read by software from the paper's tables and supplementary files (Rummagene). Names were converted to human gene symbols, whatever the organism studied; row order is not kept.

Genes (97): ATXN3, ATXN3L, BAP1, BRCC3, COPS5, COPS6, CYLD, DESI1, DESI2, EIF3F, EIF3H, JOSD1, JOSD2, MINDY1, MINDY2, MINDY3, MINDY4, MINDY4B, MPND, MYSM1, OTUB1, OTUB2, OTUD1, OTUD3, OTUD4, OTUD5, OTUD6A, OTUD6B, OTUD7A, OTUD7B, OTULIN, PAN2, PRPF8, PSMD14, PSMD7, STAMBP, STAMBPL1, TAF1D, TNFAIP3, UCHL1, UCHL3, UCHL5, USP1, USP10, USP11, USP12, USP13, USP14, USP15, USP16, USP17L2, USP18, USP19, USP2, USP20, USP21, USP22, USP24, USP25, USP26, USP27X, USP28, USP29, USP3, USP30, USP31, USP32, USP33, USP34, USP35, USP36, USP37, USP38, USP39, USP4, USP40, USP42, USP43, USP44, USP45, USP46, USP47, USP48, USP49, USP5, USP50, USP51, USP53, USP54, USP6, USP7, USP8, USP9X, USP9Y, USPL1, VCPIP1, ZRANB1
Column: ADVS-10-2305550-s002.xlsx-Supplementary_Table_1-Gene
Caption: DUBs were identified as potentially necessary for FN‐induced MEF2D stabilization (Figure 5D and Table **S2**)  Supporting Table 2  Click here for additional data file

Paper: PMC10724427
